Paper: PMC5765118 (part 3 of 3)
Gene lists read by software from the paper's tables and supplementary files (Rummagene). Names were converted to human gene symbols, whatever the organism studied; row order is not kept.

Column: 41598_2017_18985_MOESM2_ESM.xlsx-S1C_Stat_Sign_COLL-Unnamed_2
Caption: high-resolution quantitative proteomic analysis on isolated and highly purified platelets from healthy volounteers (Fig. **1A**)  Supplementary Table 1
Genes (522): A2M, AAK1, AARS2, ABCA3, ABCE1, ABCF3, ACADSB, ACADVL, ACLY, ACO1, ACOX1, ACP6, ACSF2, ADCK5, AFG3L2, AGTRAP, AHCY, ALB, ALDH16A1, ALDH18A1, ALG1, ALG2, ALG3, AMBP, AMPD2, ANGPT1, ANKRD33B, ANOS1, ANP32B, ANTXR2, APAF1, APMAP, APOA2, APOB, APOBEC3F, APOBEC3G, APOE, APOH, APOL1, APOM, APOO, ARFGAP1, ARFIP1, ARHGAP21, ARHGEF18, ARL6IP5, ARMC10, ARSA, ATG2A, ATG9A, ATL1, ATL3, ATP2C1, ATP5PB, ATP9B, ATPAF1, B3GAT3, BAK1, BANK1, BCAP29, BCKDK, BCS1L, BDNF, BGN, BKGD, BLTP2, BNIP1, BRF1, BTD, BTF3L4, C1GALT1, C1R, C1S, C3, C3AR1, C4A, C4B, C4BPA, C4BPB, C7, C7orf25, C8A, C9, CAD, CAMP, CAPZB, CARS1, CASS4, CCDC88A, CCN2, CD14, CD53, CD5L, CD84, CD99, CDC42BPA, CDK17, CEMIP, CEP131, CEP250, CERS2, CETN3, CFAP57, CHKB, CHML, CHST11, CHST14, CHUK, CKAP5, CLASP1, CLEC11A, CLEC3B, CLIP2, CLPB, CLPX, CLSTN1, CLSTN3, CLTA, CLTB, CMTM6, CNOT1, COCH, COL4A2, COL6A3, COQ2, COQ3, COX4I1, COXFA4, CPT2, CRISPLD1, CSNK1G1, CTDNEP1, CTSA, CTSW, CYBRD1, CYFIP1, DBN1, DCAF16, DENR, DGKD, DGKG, DGUOK, DHODH, DICER1, DIPK2A, DLG1, DNAJA1, DNAJC2, ECM1, ECM2, EDC4, EFEMP2, EFNB1, EGFL7, EIF3B, ELP2, EMC1, EMD, EMILIN1, EML3, ENDOD1, ENTPD6, ERLEC1, ERMP1, ESYT1, ESYT2, ETFDH, EXOC3L2, F11, F12, F13A1, F5, FAF2, FAM3C, FBLN5, FBXO9, FBXW2, FCN3, FGA, FGB, FGG, FKBP3, FKBP5, FMO5, FN1, FSTL1, FURIN, GALNT10, GALNT2, GAPVD1, GATM, GBA1, GBE1, GBP5, GCNT1, GDAP1, GGA2, GHITM, GIGYF1, GLG1, GMDS, GMIP, GOLGA3, GOLM1, GOSR2, GP6, GPAT4, GPI, GPN1, GRIPAP1, GRTP1, GSK3B, HDAC10, HDAC6, HDDC3, HDLBP, HERC1, HGFAC, HIBCH, HNRNPM, HOMER2, HSP90AB1, HYCC1, IARS2, IDH2, IGFBP2, IGFBP6, IKBKG, INF2, INHBE, IRAG2, IRF9, ITCH, ITGB2, ITIH1, ITPR2, JAK2, JAK3, JCHAIN, KBTBD2, KCTD20, KIF13A, KIFAP3, KIFC3, KLKB1, KRT28, L3MBTL1, LAGE3, LAMA4, LAMB1, LAMC1, LAMP1, LAT, LBP, LGMN, LIMD1, LMAN1, LMBRD2, LONP1, LOXL3, LTAP1, LTBP1, LTBP4, LUM, LUZP1, LYSMD3, MAFG, MAN1A1, MAP3K4, MAP4K5, MARS2, ME2, ME3, MFN2, MFNG, MGRN1, MIB2, MICALL2, MIOS, MLEC, MMGT1, MMP1, MMP2, MMRN1, MMRN2, MMUT, MPP7, MPRIP, MRPL42, MRPS35, MRPS7, MT-ND3, MTCH2, MTERF4, MTHFSD, MTSS1, MTSS2, MUL1, MVP, MYH11, NAT1, NCLN, NDUFAF7, NECTIN2, NFKBIA, NID1, NID2, NOAZFP, NUBPL, NUCB1, NUDT16L1, NXPE3, OFD1, OGA, OMD, OPA1, ORAI2, OSBPL8, PACS1, PAM, PAPLN, PARP4, PCDH9, PCNX2, PDCD4, PDCD6IP, PDGFB, PDGFC, PDGFD, PDHB, PDPK1, PDPR, PDZD8, PEX1, PEX14, PEX3, PF4, PFAS, PFKFB3, PGLYRP2, PHACTR4, PIGT, PIK3CG, PITPNM2, PLCB4, PLOD1, PLOD3, PLXDC2, PLXNB3, PMPCB, PNPT1, POGLUT1, POLRMT, PON1, PON3, POSTN, PPBP, PPFIA1, PPM1H, PPP2R2A, PPP6C, PPTC7, PRDX3, PREB, PRG4, PRKAG1, PRNP, PROS1, PSMB6, PSMC1, PTPRF, PTPRG, PURA, PURB, QSOX1, RAB14, RAB1B, RAB21, RAB22A, RAB32, RAD9A, RANBP6, RAPGEF2, RARRES2, RARS2, RASGRP2, REL, RHOT1, RHOT2, RINT1, RIPOR3, RMDN3, RMND1, RNASEH2B, RNASEL, RNF31, RPS6KA3, RWDD3, SARS2, SCAMP1, SCAMP3, SCARF1, SCFD1, SCFD2, SCYL1, SCYL2, SEC11C, SEC61A1, SELENOO, SELL, SEMA4D, SERPINA4, SERPINA6, SERPINE1, SERPINE2, SERPINF1, SESN1, SFT2D3, SFXN3, SFXN4, SGK3, SGPP1, SIPA1, SKAP2, SKIC3, SLC10A7, SLC25A13, SLC25A24, SLC2A8, SLC30A7, SLC35A2, SLC39A7, SLC4A1AP, SLF1, SLFN14, SMAD1, SND1, SNRK, SNX13, SNX14, SPARC, SPCS1, SPCS3, SPECC1, SPECC1L, SPG7, SPINT2, SPTLC2, SQOR, SRGN, SSX2IP, ST6GAL1, STAB1, STING1, STK4, STOML2, SUCLA2, SUCLG2, SURF1, SUSD3, TAOK1, TAOK3, TAP1, TAPT1, TBC1D17, TBC1D20, TDP2, TEP1, TEX2, TGFB2, THBS1, THBS4, TICAM1, TIMM22, TIMP1, TIMP3, TM6SF1, TM9SF2, TMED3, TMED9, TMEM128, TMEM143, TMEM165, TMEM167A, TMEM222, TMEM70, TMEM97, TMLHE, TMOD3, TMT1B, TMX3, TNFAIP2, TNXB, TP53RK, TPM1, TPRA1, TRABD, TRAP1, TREML2, TRIM38, TRIP4, TST, TWF1, UBE2J2, UBIAD1, UBP1, UBR7, UQCC1, UQCRC1, USP22, USP7, VAMP7, VCAM1, VEGFC, VMA21, VPS45, WDR20, WIPI2, WWP1, XYLT2, ZNFX1, ZW10

Column: 41598_2017_18985_MOESM2_ESM.xlsx-S1D_Stat_Sign_TRAP-Unnamed_2
Caption: high-resolution quantitative proteomic analysis on isolated and highly purified platelets from healthy volounteers (Fig. **1A**)  Supplementary Table 1
Genes (323): ACAD10, ACIN1, ACO1, ACOX1, ACSF2, ADAMDEC1, ADAMTSL4, AFTPH, AGPAT5, AGTPBP1, ALDH18A1, ALG2, ALOXE3, ANGPT1, ANKRD44, ANKS1A, ANOS1, AP1AR, AP1G2, AP2B1, APLP2, APOL1, APOO, APPL1, ARFGAP1, ARHGAP21, ARL6, ARMC10, ATG4B, AVL9, AZGP1, B3GAT3, B3GNT2, B4GALT7, BAG5, BCCIP, BCKDK, BCL2L13, BGN, BMP1, BNIP1, BRF1, C1GALT1C1, C7orf25, C8A, CACUL1, CAMP, CAPN5, CARHSP1, CCN2, CD14, CD53, CD99L2, CDH5, CDK17, CFH, CFP, CHST11, CHST14, CHSY1, CLEC11A, CLIP2, CLPTM1L, CLSTN1, CLSTN3, CLTA, CLTB, COCH, COG1, COG5, COG7, COL4A1, COL4A2, COL6A3, COLEC10, COLEC11, COQ5, CORO1A, CORO1B, COX14, CPB2, CPN2, CRISPLD1, CSNK1G1, D2HGDH, DCAF11, DCAF16, DCAF7, DCN, DDX3Y, DIP2A, DIPK2A, DNAJA4, DNAJC3, DNAJC9, DOCK11, DTNBP1, ECM1, ECM2, EFEMP2, EGFL7, EHD2, ELP2, EMD, EML3, ENTPD6, ERGIC3, ERLIN1, ERMP1, ESYT2, EXOC3L2, F11, F13A1, F5, FAM174A, FAT4, FBLN1, FBLN5, FBXO9, FCGR2A, FGA, FGB, FGG, FLNA, FURIN, GAK, GALNT10, GDPD1, GEMIN2, GIGYF1, GLB1, GLCE, GP1BB, GP5, GSN, GSTM4, H4C1, HABP2, HBZ, HDDC3, HGFAC, HIBCH, HSP90AB1, IFT46, IGF2, IGFALS, IGFBP2, IGFBP3, IGFBP6, IGSF8, IRAG1, ITGA6, ITGB1BP2, ITIH3, ITPRID2, KBTBD2, KLHL26, KLKB1, KNG1, LAMA4, LAMB1, LAMB2, LAMC1, LAT, LCAT, LGMN, LMBRD2, LOXL3, LRRC17, LTBP1, LYN, LYSMD3, MAN1A1, MAN2A1, MAP4K5, MCTP1, MFNG, MIB2, MICALL2, MIGA2, MINPP1, MKRN2, MLEC, MMP1, MMRN1, MPDU1, MPRIP, MRPL35, MRPS7, MSTO1, MTMR9, MTPAP, MUL1, MYO1C, MYO6, NAA35, NBAS, NBL1, NDST1, NEK4, NID1, NID2, NOAZFP, NOTCH1, NUP88, OPA1, ORAI2, OSBPL1A, OXR1, P3H1, PAM, PAN2, PAOX, PAPLN, PCDH9, PCNX2, PCSK6, PDCD4, PDIA6, PEPD, PHETA2, PITPNB, PITPNM2, PLAUR, PLOD1, PLOD3, PLP2, PLXDC2, PMPCA, POFUT4, PPFIA1, PPP1R9B, PPP2R2A, PRG4, PROS1, PRRC1, PRUNE2, PSMD4, QSOX1, RAB11FIP3, RAB32, RAB3A, RAB6B, RANBP6, RAP2A, RARRES1, RARRES2, RHBDD1, RMDN3, RNF214, RP2, RTN3, S100A8, SAA2-SAA4, SCARF1, SCYL1, SEC11C, SEC23A, SELL, SEMA3G, SEMA4D, SERPINA3, SFT2D3, SFXN1, SH2B3, SH3BP2, SIL1, SKAP2, SLC25A22, SLC39A7, SMG9, SMIM12, SNCA, SND1, SNX11, SNX13, SPARC, SPCS3, SPECC1, SPINT2, SPIRE1, SPRYD7, SSR3, ST6GAL1, STRN3, STUM, STX12, STX17, STX18, STX8, SURF1, SVIP, SYNRG, SYS1, TAP2, TBC1D1, TFPI, TGFB1, TIMM44, TLK1, TMEM135, TMEM222, TNXB, TOR1AIP2, TPP2, TRIOBP, TSC22D3, UACA, UBE2Q2, VAMP3, VASH1, VCAM1, VMP1, VPS39, WDR91, WDTC1, YIF1B, YME1L1, ZC3H7B, ZFYVE1, ZMIZ2, ZNFX1, ZNRF2
